Gene lists read by software from the paper's tables and supplementary files (Rummagene). Names were converted to human gene symbols, whatever the organism studied; row order is not kept.

Genes (12): AAK1 CACNG2 CCND2 DCUN1D3 DTX4 GAPDH GRAMD1B HMGA2 JARID2 RELT TFEC TMEM178B
Column: 12957_2022_2569_MOESM1_ESM.docx-2-Gene
Caption: non-tumor tissues were collected from The First Affiliated Hospital of Soochow University between April 20**1**  Additional file 1

Paper: PMC9013058
